Paper: PMC9050253
Gene lists read by software from the paper's tables and supplementary files (Rummagene). Names were converted to human gene symbols, whatever the organism studied; row order is not kept.

Column: DM2022-8133505.nxml--Gene_symbol
Caption: cells, neutrophils, Th1, Th2, and Treg were remarkably linked to CISD2 expression in GBM (**Table 5**)  Correlations between CISD2 and gene markers of immune cells in TIMERCorB cellsCD79AT cells (general)CD3DCD3ECD8+ T cellsCD8BMonocyteTAMCD68IL10M1IRF5M2MS4A4AVSIG4NeutrophilsCD66b (CEACAM8)CD11b (ITGAM)NK cellKIR2DL3KIR2DS4KIR3DL1KIR3DL2KIR3DL3DCCD11c (ITGAX)HLA-DPA1HLA-DPB1HLA-DQB1HLA-DRATh1STAT1STAT4T-bet (TBX21)TNFα (TNF)Th2STAT6GATA3IL13TfhIL21Th17TregFOXP3STAT5BTGFβ (TGFB1)T cell exhaustionGZMBPD-1 (PDCD1)TIM3 (HAVCR2)
Genes (10): WFS1 OPA3 GIMAP5 MRFAP1 CISD3 TSFM SFXN4 COX4I1 MTPAP SOD1

Column: DM2022-8133505.nxml--Cell_type
Genes (30): CD68 STAT5B HLA-DQB1 STIM1 GATA3 IL13 KIR3DL1 STAT1 CD3D KIR2DS4 KIR3DL3 DCX IL10 KIR3DL2 CD8B IRF5 IL21 KIR2DL3 MS4A4A VSIG4 CD79A CD3E STAT4 HLA-DRA FOXP3 TNF HLA-DPB1 HLA-DPA1 STAT6 GZMB
